Paper: PMC11906189
Source: Rummagene, which extracts columns of genes from supplementary tables. Genes are given as human symbols even where the study used another organism, and not in the table's order.

Column: v1.xml-Table_1-TargetedPathway
Genes (6): KDR, MMP9, MT-CO1, MT-CO2, NOS3, VEGFA
